Gene lists read by software from the paper's tables and supplementary files (Rummagene). Names were converted to human gene symbols, whatever the organism studied; row order is not kept.

Genes (5): IL10 IL2 IL4 IL5 IL6
Column: wjh-17-8-108678.nxml-Table_1-Cytokine

Paper: PMC12400435
